Source: Rummagene, which extracts columns of genes from supplementary tables. Genes are given as human symbols even where the study used another organism, and not in the table's order.

Genes (19): APC, AURKA, BCL2L1, BRAF, CDK8, CDKN2A, ERBB2, FBXW7, FLT3, GNAS, KRAS, MYC, PIK3CA, PTEN, RNF43, SMAD4, SOX9, SRC, TP53
Column: 41525_2026_595_MOESM1_ESM.pdf-2-Unnamed_2

Genes (19): APC, AURKA, BCL2L1, BRAF, CDK8, CDKN2A, EGFR, ERBB2, FBXW7, FLT3, GNAS, KRAS, MYC, PIK3CA, PTEN, RNF43, SMAD4, SOX9, SRC
Column: 41525_2026_595_MOESM1_ESM.pdf-2-TP53

Genes (19): ATM, CCNE1, CDKN2A, CDKN2B, DNMT3A, EGFR, ERBB2, GNAS, KEAP1, KRAS, MET, MTAP, MYC, NFKBIA, NKX2-1, PIK3CA, RB1, SMARCA4, STK11
Column: 41525_2026_595_MOESM1_ESM.pdf-4-TP53

Genes (19): BRCA2, CCND1, CDKN2A, DNMT3A, ERBB2, ESR1, FGF19, FGF3, FGF4, FGFR1, GATA3, MYC, NF1, NSD3, PIK3CA, PTEN, RAD21, RB1, ZNF703
Column: 41525_2026_595_MOESM1_ESM.pdf-6-TP53

Genes (19): ARID1A, ATM, BAP1, CDKN2A, CDKN2B, CTNNB1, DNMT3A, ERBB2, FGFR2, IDH1, KRAS, MTAP, MYC, PBRM1, PIK3CA, RB1, SMAD4, STK11, TERT
Column: 41525_2026_595_MOESM1_ESM.pdf-8-TP53

Genes (20): ARID1A, ATM, BAP1, CDKN2A, CDKN2B, CTNNB1, DNMT3A, ERBB2, FGFR2, IDH1, KRAS, MTAP, MYC, PBRM1, PIK3CA, RB1, SIL1, SMAD4, STK11, TERT
Column: 41525_2026_595_MOESM1_ESM.pdf-9-TP53

Genes (19): ASXL1, ATM, BRAF, BRCA2, CCND1, CDK12, CHEK2, CTNNB1, DNMT3A, FGF19, FGF3, MYC, PIK3CA, PTEN, RAD21, SPOP, TET2, TMPRSS2, TP53
Column: 41525_2026_595_MOESM1_ESM.pdf-11-AR

Paper: PMC13737021
